Gene lists read by software from the paper's tables and supplementary files (Rummagene). Names were converted to human gene symbols, whatever the organism studied; row order is not kept.

Genes (408): ABCA1 ABCB5 ABCC3 ABCC5 ABCG1 ACO1 ACTN2 ADAM12 ADAMTS16 ADAMTS4 ADAMTS5 ADAP2 ADM ADRA2A ALDH1A1 ALDH1L2 ALDH2 ALDH5A1 ALOX5 AMER1 ANGPTL2 ANKH ANKRD34A APBB1IP APOC2 AQP7 AQP9 ARMC3 ARMCX6 ARRB2 ATOH8 ATP8B3 B3GNT8 BAALC BCAT1 BNC2 BST1 C1QTNF7 C2 C3AR1 C4BPB C5AR1 C8B C8orf88 CACNA2D4 CAPN13 CARD19 CATSPER3 CATSPERQ CCDC170 CCL18 CCL23 CCL24 CCL3L1 CCN4 CD177 CD180 CD300A CD33 CD36 CD84 CDK14 CDKAL1 CEBPA CEMIP CFD CLDN5 CLEC11A CLEC3A CLEC7A CLSTN2 COL10A1 COL11A1 COL8A1 COL8A2 COPZ2 COQ10A CRABP1 CRYGN CSF2RA CXCL2 CXCL5 CXCL8 CXXC5 DAB1 DACT3 DDHD1 DIO2 DMRT2 DMXL2 DOCK11 DOCK2 DOCK4 DPEP2 DPP4 DQX1 DRAM1 DYSF EBF4 EDNRB EFEMP2 EFNB3 EMILIN2 EPHA4 EPYC ETFB ETV5 FAM168A FAM20A FAM78B FAM89A FBLN5 FBXL22 FCGR1A FCGR2B FCGR3B FCHO2 FCRL5 FERMT2 FES FGA FLCN FLNC FLVCR2 FMN1 FMO2 FMO3 FNDC1 FNDC4 FOXP2 FURIN FXYD2 GAL3ST4 GAS2L3 GCHFR GDF15 GFPT2 GJA5 GLIS2 GLT8D2 GPAT2 GPATCH11 GPC6 GPR19 GPR34 GPR84 GPRIN3 GPX3 GREM1 GRIN3A GRM2 HAMP HAVCR2 HBA1 HBA2 HCFC2 HEPHL1 HIF1A HK3 HPGD HRK HS3ST2 HSD11B2 HSD17B14 HTRA4 IL1A IL33R IL6 IL7 INPP4B IQSEC3 IRAG2 IRX6 ITGA11 ITGAD JSRP1 KAZALD1 KCNA5 KCNAB2 KCND2 KCNJ5 KCNMA1 KCNQ1 KLF9 KLK1 KLK4 LEP LGR4 LILRB5 LIPT2 LOX LRRC32 LRRC49 LRRC8E LSM3 LXN LY6H MAGEE1 MAGI2 MAN1C1 MAOA MAP1B MAP3K7 MARCHF1 MARVELD1 MATN3 MCMDC2 ME2 MERTK MFHAS1 MGARP MINDY2 MLXIP MMP1 MMP3 MN1 MPP1 MROH6 MROH7 MROH8 MS4A4A MSC MSMB MSR1 MSX2 MTUS2 MUC20 MYH3 MYO5A MYOCD MZB1 NAIP NCF4 NCOA4 NEBL NECAB2 NID2 NKD2 NLRP14 NLRP3 NOS1 NOTCH1 NPL NR1H3 NR6A1 NTNG2 NXPH4 OLR1 ORM1 ORM2 OSBPL6 OSM P2RX4 P3H3 PAQR7 PCK1 PCNX4 PCOLCE2 PCSK5 PDE3A PDGFRA PDPN PHOSPHO2 PIK3AP1 PIK3R5 PIK3R6 PILRA PIM1 PLA2G15 PLA2G5 PLAGL1 PLAT PLAU PLEKHM3 PLEKHO2 PLIN4 PLIN5 PLK3 PLN PLOD2 PLPP7 PLXNA4 PLXNC1 PM20D2 PODNL1 POU2AF1 PPARG PPP1R14C PRELID3A PRND PSD PTAFR PTGDR PTGIS PTPRO RAB32 RAB39B RAB42 RAMAC RBP4 REEP6 RELT RET RFLNA RGS16 RGS2 RHBDL2 RHOBTB2 RIN3 RRAGD RUBCNL SAA1 SAA2 SACK1E SCARB1 SCEL SCIMP SCN2A SCT SCUBE2 SDS SEMA3G SERPINA3 SH3TC2 SHD SHISAL1 SIMC1 SIRPB2 SIRT4 SKA1 SLA SLC11A1 SLC16A10 SLC1A3 SLC23A2 SLC25A19 SLC26A4 SLC37A2 SLC43A1 SLC46A3 SLC47A1 SLC48A1 SLC6A4 SMCO3 SMPDL3A SNED1 SNX29 SOD2 SORBS1 SOWAHB SOX17 SOX7 SPCS2 SPDYE5 SPOCD1 SPSB1 SPTBN4 SRPX2 SSH1 ST6GALNAC5 STAC3 STARD5 STRA8 SUCNR1 SYTL2 TBC1D2 TBXAS1 TCIM TCN2 TFPI2 TGFA TGFB2 THBS4 THSD7A TLR2 TLR4 TM4SF19 TMEM117 TMEM139 TMEM150B TMEM26 TMEM37 TMEM59L TMT1B TNFRSF17 TNFSF13 TNFSF14 TNIP3 TREM1 TREM2 TRIM50 TRPV6 TUBB6 UCHL1 UCN2 UNC13B UNC5B USP11 USP49 VEGFB VMO1 VSIG4 WNT2 WNT7B WSCD1 WT1 XKR9 XPNPEP2
Column: 41467_2025_62593_MOESM7_ESM.xlsx-Fig_6d-Unnamed_15

Genes (664): A2M AAMDC ABCA6 ABCA9 ABCB5 ABCC3 ABCC5 ABCC9 ABCG1 ACO1 ACOXL ACTA2 ADAM12 ADAM28 ADAMTS12 ADAMTS14 ADAMTS16 ADAMTS2 ADAMTS4 ADAP2 ADCY7 ADORA1 ADRA2A AEBP1 AGAP2 AGTR1 AHNAK2 AKAP12 AKR7A3 ALDH1A1 ALDH1L2 AMPD1 AMTN ANGPTL2 ANKH ANKRD24 ANKRD34A ANKRD35 ANKRD6 ANO8 APELA APOC1 APOE AQP9 ARHGAP28 ARMCX6 ARRDC4 ASCL2 ATP8B2 B3GALT2 B3GNT5 BAALC BACE1 BANP BCAT1 BGN BHMT2 BICC1 BMP1 BNC2 BST1 BTK BUB1B C11orf96 C1QB C1QTNF6 C1QTNF7 C2 C4BPB C5AR1 C8B C8orf88 CAPN13 CASP5 CATSPER3 CAVIN1 CAVIN3 CC2D2A CCDC170 CCDC61 CCDC69 CCDC85B CCL18 CCL23 CCL24 CCN2 CCN4 CD180 CD209 CD244 CD248 CD300A CD33 CD84 CDC42EP5 CDH11 CDKAL1 CEBPA CEMIP CEP128 CEP290 CFD CGREF1 CHI3L1 CHRD CHRNA7 CLDN11 CLDN5 CLEC11A CLEC4E CLSTN2 CNKSR3 CNN1 COL10A1 COL11A1 COL12A1 COL14A1 COL15A1 COL4A1 COL4A2 COL5A1 COL6A1 COL6A2 COL8A1 COL8A2 COLEC11 COPZ2 CORO2B CPA3 CPE CPNE5 CPXM1 CPXM2 CPZ CRLF2 CRYAB CRYGN CSDC2 CSMD2 CSRNP3 CTSF CTSL CXXC4 CYP19A1 DAB1 DACT3 DCN DDR2 DDX28 DENND2B DENND5B DERL3 DEUP1 DGKG DIO2 DIO3 DKK3 DLC1 DMRT2 DOCK4 DOCK6 DPEP2 DTHD1 DUSP15 EBF4 EDNRB EFEMP1 EFEMP2 EFNB3 EHD3 ELAPOR2 ELN EML1 EPHA4 EPHB1 EPOP ERG ERICH2 ESR1 ETV5 F13A1 F2RL3 F8A1 FABP1 FAM168A FAM171B FAM20A FAM78B FAM89A FAT4 FBLN5 FBN1 FBXL22 FCGR1A FCGR2B FCGR3A FCRL5 FCRLB FERMT1 FERMT2 FES FGA FGF18 FGF7 FHAD1 FHL3 FIBIN FILIP1L FLCN FMN1 FMO1 FMO2 FMO3 FNDC1 FNDC4 GAL3ST4 GALNT15 GALNT16 GALNT17 GAS2 GCLM GDF15 GEM GFPT2 GIPC3 GJA1 GJA5 GLI1 GLIS2 GLT8D2 GNAO1 GPAT2 GPAT3 GPC6 GPD1 GPM6B GPR176 GPR19 GPR20 GPR34 GREM1 GRID1 GRIN3A GRP GTF2H3 GXYLT2 HAND2 HAS2 HBA2 HEPH HEPHL1 HFE HIC1 HK3 HMOX1 HOXA7 HPGD HPGDS HRH2 HS3ST2 HS3ST3A1 HSD11B1 HSD17B11 HSD17B14 HSPA2 HSPB6 HSPB7 HSPG2 HTR2A HTRA1 HTRA4 ID4 IFFO1 IFI30 IGF1 IGF1R IGFBP3 IGFBP6 IGFL3 IGFN1 IKZF4 IL33R INHBA INMT INPP4B IQCN IRAG1 IRX6 ISM1 ITGA11 ITGA7 ITGBL1 ITM2C JSRP1 KANK2 KATNAL2 KCNE3 KCNJ5 KCNK3 KCNQ1 KIF18A KLK1 KLK4 L3MBTL4 LAMA2 LAMA4 LAMC1 LAPTM5 LATS2 LAX1 LBH LDHD LENG1 LGR4 LGR6 LILRB5 LIMS2 LIPT2 LIX1L LMCD1 LOX LRFN1 LRFN5 LRRC32 LRRN4CL LSMEM1 LTBP2 LUM LXN LY6H LY96 LYPD5 LYSMD3 M1AP MAGEL2 MAGI2 MAN1C1 MAOA MAP1A MAP1B MAP3K10 MAP3K12 MARVELD1 MCEMP1 MCTP1 ME3 MED18 MED20 MEDAG MEIS2 MERTK METTL24 MFAP2 MGARP MKX MLXIP MMP1 MMP13 MMP16 MMP23B MMP3 MMP8 MN1 MOCS1 MOXD1 MPP1 MRAS MRC1 MRC2 MRGPRF MROH6 MROH7 MROH8 MSC MT1E MTRF1 MUC20 MYLK MYMX MYO1D MYO5A MYOCD MZB1 NAIP NAP1L3 NDP NEIL1 NES NID1 NID2 NKD2 NLGN2 NLRP13 NME8 NOTCH1 NPFF NPL NPY1R NR2F1 NRP2 NT5E NXPH4 OLFML2B OMD ORM1 ORM2 OSBPL6 OSM OSR1 P3H3 P4HA3 PALM PAPPA PAQR7 PARVG PCBP3 PCED1A PCSK5 PDE3A PDGFA PDGFRA PDGFRB PDPN PDZD4 PEAR1 PENK PGF PHETA1 PHYHIP PI15 PIK3R6 PIM1 PIM2 PKD2 PLA2G15 PLA2G5 PLAT PLAU PLCB2 PLCL2 PLEKHM3 PLEKHO2 PLIN5 PLK3 PLN PLOD2 PLPP7 PLVAP PLXNA4 PLXNC1 PM20D2 PODN PODNL1 POPDC1 POSTN POU2AF1 POU5F2 PPARG PRELID3A PRELP PRKG1 PROS1 PRRX1 PSTPIP2 PTGIS PTGS2 PTP4A3 PTPRG PYDC1 RAB32 RAB3C RBM44 RECK REEP6 RFLNA RFX2 RGS16 RGS17 RGS2 RGS4 RGS7 RHOBTB2 RHOJ RNF144A ROR1 RPH3AL RSPH9 RSPO3 RUBCNL RYR2 SAA2 SACK1E SACK1G SAMD10 SBSPON SCT SCUBE2 SCUBE3 SDS SECISBP2L SEL1L SEMA5A SEMA5B SERPINA3 SERPINE1 SFMBT2 SGCD SGIP1 SGK1 SH3TC2 SHANK3 SHC2 SHD SHLD3 SIMC1 SIRPB2 SIRT3 SLC12A3 SLC16A10 SLC16A6 SLC1A3 SLC23A2 SLC24A2 SLC25A45 SLC38A6 SLC39A8 SLC43A1 SLC47A1 SLC48A1 SLC49A3 SLC6A4 SLFN13 SLIT2 SMCO3 SMPD1 SMPDL3A SNAI2 SNAP25 SNED1 SORBS1 SORBS3 SOWAHB SOX18 SOX7 SPAG9 SPATA20 SPCS2 SPECC1 SPEF2 SPOCD1 SPON1 SPP1 SPSB1 SPTBN4 SRPX SRPX2 SSC5D ST6GAL2 ST6GALNAC4 ST6GALNAC5 STAC3 STEAP1 STEAP4 STMN3 STRA8 SUCNR1 SUSD5 SYNPO SYNPO2 SYT11 SYTL2 TAGLN TAS2R10 TBC1D12 TBC1D8B TBCC TBX18 TBXAS1 TCEAL9 TCEANC TCF23 TENT5C TFCP2L1 TFPI2 TGFB1I1 TGFBI THBD THBS2 THBS4 THPO THSD7A THY1 TICAM2 TIGAR TIMM23 TIMP3 TM6SF2 TMEM117 TMEM119 TMEM139 TMEM14B TMEM150B TMEM176A TMEM37 TMEM52 TMEM59L TMEM88 TMEM98 TMT1B TNFRSF17 TNFSF14 TNS2 TPM2 TPSB2 TPSD1 TPST1 TRABD2B TREM1 TREM2 TRIM55 TRIM61 TRIM7 TSC1 TSPAN12 TTC13 TTLL3 TUBB6 UACA UBASH3A UBXN10 UCHL1 UNC5B USHBP1 UTP6 VASH1 VAV1 VCAN VEGFC VGLL3 VMO1 VPS41 VSIG4 VSTM5 WASF3 WBP2NL WDR86 WNT2 WT1 YBX1 ZCCHC24 ZNF214 ZNF334 ZNF354C ZNF423 ZNF454 ZNF521 ZNF540 ZNF607 ZNF697 ZNF70 ZNF707 ZNF776 ZNF793 ZNF90
Column: 41467_2025_62593_MOESM7_ESM.xlsx-Fig_6d-Unnamed_16

Genes (342): ABCA6 ABCB5 ABCC2 ABCC5 ACO1 ACOX2 ACOXL ACP3 ADAMTS16 ADCY10 ADCYAP1 ADGRD1 ADM ADORA1 ADRA2C AFG1L AGBL2 AGT AHNAK2 AK5 AKAP12 AMPH AMTN ANGPTL1 ANGPTL4 ANKH ANKRD20A1 ANKRD24 ANKRD34A ANKRD35 ANKRD6 AOX1 AQP9 ARHGAP19 ASIC1 ATP6V0D2 B3GALT2 B3GNT5 BACE1 BST1 C1QTNF7 C2CD4A C5AR1 C6orf141 C8B C8orf88 CACNA1H CACNA2D4 CAMK4 CAPN13 CASP5 CASR CATSPERG CCDC15 CCDC170 CCDC8 CDH23 CDK15 CDKL1 CDKL4 CEMIP CHCHD4 CHRD CHRNA7 CILP CILP2 CLSTN2 CNFN CNGA1 CNN1 COL10A1 COL11A1 COL8A1 COL8A2 COQ10A CRABP1 CRISPLD1 CROT CRYAB CRYBG3 CSMD2 CSRNP3 CTSF CXCL5 DACT3 DDIT4L DENND2B DEUP1 DKK2 DKK3 DLEC1 DLX5 DPP4 DRD2 EDIL3 EFCC1 EML1 EMX2 EPHA3 ERCC2 ETV5 EVC2 EXOC3L4 EXOG EXTL1 F10 F13A1 FABP1 FAM167A FAM171A2 FAM171B FAM177B FAM184A FAM78B FAT4 FBLN5 FBXL22 FERMT2 FGA FGF18 FIGN FILIP1L FLNC FMO2 FMO3 FNDC1 FOXC2 FOXP2 FOXS1 FRRS1L GABRP GAL3ST4 GALNT16 GASK1A GATA6 GCNA GCSAML GDF15 GEM GFPT2 GIPC3 GJA5 GLIS2 GNAL GPR27 GPR34 GPX3 GREM2 GRP GXYLT2 HAMP HAND2 HAS2 HEPHL1 HOXA10 HRK HSD11B1 HSPB6 HSPB7 INPP4B IQCN IRX6 ISM1 ITGA11 ITGA7 ITGBL1 KANK2 KATNAL2 KAZALD1 KBTBD6 KCND2 KCNMB1 KCNQ1 KLB KLK10 KRT75 KRT83 LDHD LGR4 LILRB5 LMCD1 LNP1 LPCAT2 LRFN1 LRFN5 LRGUK LRIT3 LRRN4CL LSM3 LTBP2 MAGEE1 MAMDC2 MAP1A MAP1B MATN3 MCEMP1 MCMDC2 ME3 MELTF METTL24 MFAP2 MFAP5 MGARP MMP1 MMP3 MOCS1 MOXD1 MRM1 MROH8 MST1 MSX2 MTARC2 MTCL1 MYO9A MYOCD MYSM1 NAP1L3 NMU NPY1R NR2F1 NRIP3 NXPH4 OPRD1 ORM1 OSBP2 OSBPL6 OSM P3H3 P4HA3 PAOX PAPPA PCDHGA10 PCOLCE2 PDE3A PHOSPHO2 PHYHIP PLA2G4A PLAT PLIN5 PLN PLOD2 PODN PODNL1 POPDC1 POU5F2 PPP1R14C PRELP PRR11 PTGIS PTGS2 PTX3 RAB23 RAB3C RECK REEP6 RFLNA RFPL4A RFX2 RGS17 RGS4 ROPN1L RUNDC3B RYR2 S1PR2 SACK1G SAMD14 SBSPON SCARA3 SCARB1 SCD5 SCRG1 SCT SDHAF4 SEMA4F SEMA6B SERPINA3 SFRP1 SGIP1 SHC3 SHD SIRPB2 SLC2A4 SLC38A6 SLC39A8 SMCO3 SMPDL3A SNAI3 SNTG2 SOWAHB SPATA20 SPECC1 SPOCD1 SRPX2 ST6GAL2 ST6GALNAC5 STEAP4 STOX1 STRA8 SUPV3L1 SYNJ2 SYTL2 TAF11L2 TBXAS1 TCEAL9 TCN1 TET1 TF TFCP2L1 TFPI2 TGFB2 TH THBS4 THRB TMEM59L TMIGD2 TNFRSF17 TNNT3 TRIM50 TSHR TUBAL3 UCHL1 UCP3 UGT1A4 VIPR2 VN1R1 VPS13D VPS37A WDR86 WFDC2 WNK3 WNT5B WNT7B WSCD1 XKR9 ZNF214 ZNF300 ZNF334 ZNF423 ZNF540 ZNF697 ZNF770 ZNF793
Column: 41467_2025_62593_MOESM7_ESM.xlsx-Fig_6d-Unnamed_17

Genes (10): C12orf57 C2 C3 C4A C5 C6 C7 C9 PLAC8 SUPT20H
Column: 41467_2025_62593_MOESM7_ESM.xlsx-SuppFig_1-Unnamed_17

Genes (325): ACKR1 ACP3 ACSM2B ACTA2 ACTG2 ACVR1C ADGRG2 ADH1B ADIPOQ ADIRF ADORA3 ADRA1D ADRB3 AICDA AIM2 ALKAL1 ALX4 AMER2 APOC4 ARHGAP20 ARHGAP40 ART1 ASPHD1 ATCAY BANK1 BARHL2 BATF BCAN BEND4 BLID BMP7 BUB1 C10orf143 C11orf96 C12orf56 C12orf75 C1orf141 CACNA1G CCDC172 CCDC3 CCL22 CCL26 CCN6 CCNB3 CD200 CD300E CELA2B CFAP47 CFAP92 CHD5 CHGA CIDEA CIDEC CLDN22 CLEC20A CNKSR2 CNR2 CPAMD8 CRABP2 CRIP1 CSMD2 CSRP1 CT55 CTXN2 CUBN CYP2B6 DCAF8L1 DCD DCT DEFB121 DKK2 DNAI7 DOC2A ELOVL7 EVX2 EYA2 FAM240A FAM240C FAM24A FANCA FANCB FANCD2 FER1L5 FGF16 FGFR3 FHL5 FOS FOSB FOXC1 FSHR GAD1 GALNT3 GCH1 GDPD4 GHRL GLDC GLI1 GLYAT GNAT2 GOLT1A GPBAR1 GPC3 GPR3 GPX5 GRIK4 GSG1 HBA2 HOXD3 HPSE HPX HS3ST2 HTR6 ID4 IGFL4 IGSF21 IL1A IL36R IMPG1 INA INHBA INHBC INSL6 IQCF2 ITGA8 ITGB4 ITIH3 IYD KCNAB1 KCNH8 KCNJ16 KCNK2 KCNK3 KCNMA1 KCNT2 KIF12 KIF14 KISS1R KLHL10 KLHL35 KMO KRT19 KRT23 KRT71 L3MBTL4 LARGE2 LCN1 LCN15 LGALS16 LGI3 LGR6 LHB LHX3 LMOD1 LRRC36 LRRC3B LTC4S MADCAM1 MAGEB6B MCEMP1 MEIOSIN MESP2 MFRP MGST1 MLXIPL MMP19 MMS22L MRAP MRGPRE MRGPRF MS4A1 MT1A MT1M MUC12 MUC19 MUSTN1 MYBPC1 MYH11 MYLK NBPF19 NCR2 NET1 NFE2 NHLH2 NKX2-8 NLRP2B NOS1 NOX3 NPNT NRGN NTRK3 NUGGC NWD2 NXPE1 OR10H1 OR11G2 OR11H6 OR2M5 OR2T6 OR2V1 OR4D1 OR4K15 OR51A4 OR51C1 OR52R1 OR5D18 OR5D3 OR6C2 OTUB2 PADI4 PAPLN PAX3 PBX4 PCDH11X PCK1 PCSK5 PDE6B PDZD7 PDZRN4 PEAK3 PHLDA2 PHYHIP PHYHIPL PKD1L3 PLA2G12B PLA2G2A PLAT PLIN1 PPP1R14D PRDM9 PRG3 PRG4 PRKACG PRPH PRSS16 PRSS27 PRSS51 RAB36 RAB41 RAB7B RANBP3L RAX RBM44 RBP2 RBP4 RCE1 RGL4 RIMS3 RIPK3 RNASE13 RNASEH2A RPA4 RSPO3 RTN1 RYR1 SBSPON SCGB3A2 SCTR SDS SELE SEPTIN3 SERPINA3 SERPINB7 SERPINI2 SHOX SIGLEC11 SIT1 SIX1 SKP2 SLC13A4 SLC17A4 SLC23A3 SLC35A2 SLC5A4 SLCO2A1 SLITRK4 SMTNL1 SNX32 SPATS1 SPINK8 SPINK9 SPMIP7 SPPL2C SRRM4 SSTR2 STC1 STH STK31 STRA8 SUN3 SV2C SYN1 SYT4 TAC1 TAF7L TAGLN TAS1R1 TBPL2 TBX19 TEKTL1 TGM6 THRSP TMEM252 TMIGD2 TRABD2B TRARG1 TRHDE TRIM29 TRPA1 TSGA13 TSSK1B TSSK4 TTC23L TUBAL3 UNC80 VASN VILL VSTM2B WNK3 WSCD1 ZNF214 ZNF273 ZNF681 ZNF735 ZNF90 ZPLD1
Column: 41467_2025_62593_MOESM7_ESM.xlsx-SuppFig_19-Supplemenatary_Figure_19d

Genes (513): ACKR2 ACOT12 ACP4 ACTA2 ACTG2 ACTN3 ADAM12 ADAM2 ADAMTS10 ADAMTS2 ADGRG2 ADM2 ADORA3 ADPGK AEBP1 AFP AGBL1 ANGPT1 ANGPTL3 ANGPTL5 ANKDD1A ANKRD13B ANKRD31 ANO4 AOC3 APBB1IP APOBEC1 APOE AQP6 ARHGAP40 ARHGEF16 ARHGEF18 ARHGEF26 ARID3B ARRDC2 ARSJ ASTL ATP10A ATP6V0A4 ATP6V1C2 ATP8A2 ATP8B3 AVP BANF2 BCAT1 BGN BHLHE22 BMP6 BMP8B BPIFA3 BTG3 C11orf42 C11orf96 C12orf56 C12orf75 C16orf90 C1orf226 C1orf74 C2CD4D C4orf50 C4orf51 C5orf34 C8orf58 CA11 CABLES1 CACNG1 CALB2 CALN1 CAMK1G CAMSAP3 CATSPER3 CBLIF CCDC158 CCDC172 CCDC184 CCDC190 CCDC3 CCDC38 CCIN CCN1 CCN2 CCN3 CD1D CD70 CD83 CDH11 CDH17 CDH20 CDH8 CDK5R2 CEACAM1 CELA2B CENPI CERCAM CERKL CFAP299 CFAP45 CHGA CHST5 CLCN2 CLEC2A CLEC2L CLEC4C CLIP3 CMTR2 CNNM1 CNR2 CNTFR CNTN4 COL14A1 COL1A1 COL24A1 COL26A1 COL3A1 COL9A2 CPXCR1 CRABP2 CRTAC1 CRYBG2 CSHL1 CSRP1 CTRB1 CTXN1 CXCL14 CYP7A1 DAAM2 DAO DCAF12L1 DCDC2B DCLRE1B DDX4 DGAT2L6 DISP3 DKK2 DNAH14 DNAH6 DNAI3 DOK3 DPYS DRAXIN DRC10 DRC12 DTX1 DYNLT2B ECRG4 EDN1 EHF ELN EPHA1 EPPIN EPS8L3 EPX ERVV-1 ETDC ETV3L EVC2 F9 FABP12 FAM170B FAT3 FAXC FBXW10 FFAR2 FFAR3 FGF13 FGF22 FGF23 FGF3 FLG2 FLNA FMO5 FMOD FOS FOSB FOXC1 FOXI3 FOXJ1 FSCN3 GAB4 GABBR2 GALNT5 GBP6 GEMIN2 GFRA2 GJB3 GLI2 GLYAT GPD1 GPR149 GPR61 GRXCR1 GSX1 GULP1 GXYLT1 GYS2 H1-3 HCAR3 HCN3 HEPACAM HEPACAM2 HGF HOXB1 HOXC6 HS3ST5 HSD17B6 HSF5 HTN1 HTR2B HTR2C HTR5A ID4 IGF2BP1 IGFLR1 IGLL1 IL17B IL2RG IL31 IL36RN IL4 IL4R IL7R INSC IQCC IRAG1 IRX1 IRX2 ITGA11 ITGA8 ITGB3 ITGB4 ITGB6 ITIH3 IZUMO2 KCNA2 KCNG1 KCNK12 KCNS2 KCNT2 KIF7 KISS1R KLK9 KRT15 KRT6C KRT7 KRT71 KRT80 KRTAP10-8 KRTAP12-2 KRTAP13-3 KRTAP19-4 KRTAP4-3 KRTAP5-5 KRTAP6-3 KSR2 LACTBL1 LAIR1 LAIR2 LAMB3 LAMP5 LDLRAD1 LDOC1 LEPR LGALS16 LGR6 LHX2 LKAAEAR1 LMOD1 LONRF3 LRIG3 LRRC55 LRRC9 LY6D LY6G6F LYPD3 LYPD8 MAGEA1 MAGEB16 MAGEB6 MAGEC2 MARCO MAS1 MAST3 MCM10 MDK MEGF6 MEIG1 MFAP4 MFSD2B MMP12 MMP20 MMRN1 MNS1 MOS MRGPRE MST1 MUC5AC MUCL1 MUSTN1 MXRA5 MYH11 MYH8 MYLK MYOC NCF4 NDP NEUROD6 NFATC2 NFKBIZ NHSL2 NKAIN2 NKD1 NLGN2 NPFFR1 NPSR1 NTRK3 ODAD1 ODF2L OLFML2B OMP OPCML OPRM1 OR10A4 OR10A6 OR11L1 OR13C9 OR13J1 OR14K1 OR1B1 OR2T6 OR4D2 OR51A4 OR52D1 OR52J3 OR56A5 OR5A1 OR5AP2 OR5H15 OR6C2 OR8K3 OSTN P2RY6 PADI2 PAGE3 PAK3 PAPOLB PCDH17 PCDHA11 PCK1 PCK2 PDE4C PDE6C PDZD7 PGRMC1 PIEZO2 PIGR PLA2G2A PLIN1 PLSCR2 PODN POM121L2 PPP1R1B PPP2R2B PRMT8 PROKR1 PRR30 PRR5 PRRT1B PRSS23 PSCA PTGIR PTPMT1 PTPRC QTRT2 RAB36 RAB40A RAB44 RAD51AP1 RASA4B RASL12 RASSF2 RD3 RDH16 RERGL RFX4 RGS4 RGS7BP RHOV RIMS3 RIMS4 RNF133 RNF223 RNF39 RP2 RPGRIP1 RS1 RSL24D1 RSPO4 RTP5 RUNDC3A S100A7A S100Z SACK1E SAMD11 SBK2 SCGB1D1 SCTR SCYGR8 SDR42E1 SELENOV SEMA5B SEPTIN3 SERPINA3 SERPINI2 SESN3 SFRP4 SGIP1 SGK2 SHD SLC17A4 SLC17A7 SLC22A3 SLC25A43 SLC28A1 SLC28A2 SLC35A2 SLC39A5 SLC5A11 SLC6A11 SLC6A5 SLCO1A2 SLCO4C1 SLCO6A1 SLIT1 SLPI SNAP25 SOX10 SOX3 SPATA12 SPRR2A SPRR2E SPTBN2 SRPX2 SSTR1 ST8SIA3 STAR STRA8 SULT1A2 SUSD2 SYNPR TAAR8 TAF11L12 TAF1A TAGLN TAS1R2 TCEAL2 TEKTIP1 TEX101 TFAP2A TGFB1 TGFB1I1 TGFB2 TGM6 THEMIS THY1 TK1 TMEM119 TMEM169 TMEM225B TMEM229B TMEM244 TMEM40 TMEM89 TMSB15A TNC TOP1MT TP73 TRIB3 TRIM6 TRIM62 TRO TSGA13 TSPAN2 TSSK4 TTLL7 TWIST1 TXNDC2 UGT1A10 UNC93A UPK1A VASN VAX2 VCAN VIL1 VIM VMO1 WFDC1 WFDC8 XG XKR5 XYLB ZCCHC12 ZMYND15 ZNF114 ZNF185 ZNF3 ZNF385B ZNF474 ZNF480 ZNF503 ZNF541 ZNF66 ZNF675 ZNF850
Column: 41467_2025_62593_MOESM7_ESM.xlsx-SuppFig_19-Unnamed_1

Genes (269): ACKR1 ACP3 ACSM2B ACVR1C ADH1B ADIPOQ ADIRF ADRA1D ADRB3 AICDA AIM2 ALKAL1 ALX4 AMER2 APOC4 ARHGAP20 ART1 ASPHD1 ATCAY BANK1 BARHL2 BATF BCAN BEND4 BLID BMP7 BUB1 C10orf143 C1orf141 CACNA1G CCL22 CCL26 CCN6 CCNB3 CD200 CD300E CFAP47 CFAP92 CHD5 CIDEA CIDEC CLDN22 CLEC20A CNKSR2 CPAMD8 CRIP1 CSMD2 CT55 CTXN2 CUBN CYP2B6 DCAF8L1 DCD DCT DEFB121 DNAI7 DOC2A ELOVL7 EVX2 EYA2 FAM240A FAM240C FAM24A FANCA FANCB FANCD2 FER1L5 FGF16 FGFR3 FHL5 FSHR GAD1 GALNT3 GCH1 GDPD4 GHRL GLDC GLI1 GNAT2 GOLT1A GPBAR1 GPC3 GPR3 GPX5 GRIK4 GSG1 HBA2 HOXD3 HPSE HPX HS3ST2 HTR6 IGFL4 IGSF21 IL1A IL36R IMPG1 INA INHBA INHBC INSL6 IQCF2 IYD KCNAB1 KCNH8 KCNJ16 KCNK2 KCNK3 KCNMA1 KIF12 KIF14 KLHL10 KLHL35 KMO KRT19 KRT23 L3MBTL4 LARGE2 LCN1 LCN15 LGI3 LHB LHX3 LRRC36 LRRC3B LTC4S MADCAM1 MAGEB6B MCEMP1 MEIOSIN MESP2 MFRP MGST1 MLXIPL MMP19 MMS22L MRAP MRGPRF MS4A1 MT1A MT1M MUC12 MUC19 MYBPC1 NBPF19 NCR2 NET1 NFE2 NHLH2 NKX2-8 NLRP2B NOS1 NOX3 NPNT NRGN NUGGC NWD2 NXPE1 OR10H1 OR11G2 OR11H6 OR2M5 OR2V1 OR4D1 OR4K15 OR51C1 OR52R1 OR5D18 OR5D3 OTUB2 PADI4 PAPLN PAX3 PBX4 PCDH11X PCSK5 PDE6B PDZRN4 PEAK3 PHLDA2 PHYHIP PHYHIPL PKD1L3 PLA2G12B PLAT PPP1R14D PRDM9 PRG3 PRG4 PRKACG PRPH PRSS16 PRSS27 PRSS51 RAB41 RAB7B RANBP3L RAX RBM44 RBP2 RBP4 RCE1 RGL4 RIPK3 RNASE13 RNASEH2A RPA4 RSPO3 RTN1 RYR1 SBSPON SCGB3A2 SDS SELE SERPINB7 SHOX SIGLEC11 SIT1 SIX1 SKP2 SLC13A4 SLC23A3 SLC5A4 SLCO2A1 SLITRK4 SMTNL1 SNX32 SPATS1 SPINK8 SPINK9 SPMIP7 SPPL2C SRRM4 SSTR2 STC1 STH STK31 SUN3 SV2C SYN1 SYT4 TAC1 TAF7L TAS1R1 TBPL2 TBX19 TEKTL1 THRSP TMEM252 TMIGD2 TRABD2B TRARG1 TRHDE TRIM29 TRPA1 TSSK1B TTC23L TUBAL3 UNC80 VILL VSTM2B WNK3 WSCD1 ZNF214 ZNF273 ZNF681 ZNF735 ZNF90 ZPLD1
Column: 41467_2025_62593_MOESM7_ESM.xlsx-SuppFig_19-Unnamed_4

Genes (457): ACKR2 ACOT12 ACP4 ACTN3 ADAM12 ADAM2 ADAMTS10 ADAMTS2 ADM2 ADPGK AEBP1 AFP AGBL1 ANGPT1 ANGPTL3 ANGPTL5 ANKDD1A ANKRD13B ANKRD31 ANO4 AOC3 APBB1IP APOBEC1 APOE AQP6 ARHGEF16 ARHGEF18 ARHGEF26 ARID3B ARRDC2 ARSJ ASTL ATP10A ATP6V0A4 ATP6V1C2 ATP8A2 ATP8B3 AVP BANF2 BCAT1 BGN BHLHE22 BMP6 BMP8B BPIFA3 BTG3 C11orf42 C16orf90 C1orf226 C1orf74 C2CD4D C4orf50 C4orf51 C5orf34 C8orf58 CA11 CABLES1 CACNG1 CALB2 CALN1 CAMK1G CAMSAP3 CATSPER3 CBLIF CCDC158 CCDC184 CCDC190 CCDC38 CCIN CCN1 CCN2 CCN3 CD1D CD70 CD83 CDH11 CDH17 CDH20 CDH8 CDK5R2 CEACAM1 CENPI CERCAM CERKL CFAP299 CFAP45 CHST5 CLCN2 CLEC2A CLEC2L CLEC4C CLIP3 CMTR2 CNNM1 CNTFR CNTN4 COL14A1 COL1A1 COL24A1 COL26A1 COL3A1 COL9A2 CPXCR1 CRTAC1 CRYBG2 CSHL1 CTRB1 CTXN1 CXCL14 CYP7A1 DAAM2 DAO DCAF12L1 DCDC2B DCLRE1B DDX4 DGAT2L6 DISP3 DNAH14 DNAH6 DNAI3 DOK3 DPYS DRAXIN DRC10 DRC12 DTX1 DYNLT2B ECRG4 EDN1 EHF ELN EPHA1 EPPIN EPS8L3 EPX ERVV-1 ETDC ETV3L EVC2 F9 FABP12 FAM170B FAT3 FAXC FBXW10 FFAR2 FFAR3 FGF13 FGF22 FGF23 FGF3 FLG2 FLNA FMO5 FMOD FOXI3 FOXJ1 FSCN3 GAB4 GABBR2 GALNT5 GBP6 GEMIN2 GFRA2 GJB3 GLI2 GPD1 GPR149 GPR61 GRXCR1 GSX1 GULP1 GXYLT1 GYS2 H1-3 HCAR3 HCN3 HEPACAM HEPACAM2 HGF HOXB1 HOXC6 HS3ST5 HSD17B6 HSF5 HTN1 HTR2B HTR2C HTR5A IGF2BP1 IGFLR1 IGLL1 IL17B IL2RG IL31 IL36RN IL4 IL4R IL7R INSC IQCC IRAG1 IRX1 IRX2 ITGA11 ITGB3 ITGB6 IZUMO2 KCNA2 KCNG1 KCNK12 KCNS2 KIF7 KLK9 KRT15 KRT6C KRT7 KRT80 KRTAP10-8 KRTAP12-2 KRTAP13-3 KRTAP19-4 KRTAP4-3 KRTAP5-5 KRTAP6-3 KSR2 LACTBL1 LAIR1 LAIR2 LAMB3 LAMP5 LDLRAD1 LDOC1 LEPR LHX2 LKAAEAR1 LONRF3 LRIG3 LRRC55 LRRC9 LY6D LY6G6F LYPD3 LYPD8 MAGEA1 MAGEB16 MAGEB6 MAGEC2 MARCO MAS1 MAST3 MCM10 MDK MEGF6 MEIG1 MFAP4 MFSD2B MMP12 MMP20 MMRN1 MNS1 MOS MST1 MUC5AC MUCL1 MXRA5 MYH8 MYOC NCF4 NDP NEUROD6 NFATC2 NFKBIZ NHSL2 NKAIN2 NKD1 NLGN2 NPFFR1 NPSR1 ODAD1 ODF2L OLFML2B OMP OPCML OPRM1 OR10A4 OR10A6 OR11L1 OR13C9 OR13J1 OR14K1 OR1B1 OR4D2 OR52D1 OR52J3 OR56A5 OR5A1 OR5AP2 OR5H15 OR8K3 OSTN P2RY6 PADI2 PAGE3 PAK3 PAPOLB PCDH17 PCDHA11 PCK2 PDE4C PDE6C PGRMC1 PIEZO2 PIGR PLSCR2 PODN POM121L2 PPP1R1B PPP2R2B PRMT8 PROKR1 PRR30 PRR5 PRRT1B PRSS23 PSCA PTGIR PTPMT1 PTPRC QTRT2 RAB40A RAB44 RAD51AP1 RASA4B RASL12 RASSF2 RD3 RDH16 RERGL RFX4 RGS4 RGS7BP RHOV RIMS4 RNF133 RNF223 RNF39 RP2 RPGRIP1 RS1 RSL24D1 RSPO4 RTP5 RUNDC3A S100A7A S100Z SACK1E SAMD11 SBK2 SCGB1D1 SCYGR8 SDR42E1 SELENOV SEMA5B SESN3 SFRP4 SGIP1 SGK2 SHD SLC17A7 SLC22A3 SLC25A43 SLC28A1 SLC28A2 SLC39A5 SLC5A11 SLC6A11 SLC6A5 SLCO1A2 SLCO4C1 SLCO6A1 SLIT1 SLPI SNAP25 SOX10 SOX3 SPATA12 SPRR2A SPRR2E SPTBN2 SRPX2 SSTR1 ST8SIA3 STAR SULT1A2 SUSD2 SYNPR TAAR8 TAF11L12 TAF1A TAS1R2 TCEAL2 TEKTIP1 TEX101 TFAP2A TGFB1 TGFB1I1 TGFB2 THEMIS THY1 TK1 TMEM119 TMEM169 TMEM225B TMEM229B TMEM244 TMEM40 TMEM89 TMSB15A TNC TOP1MT TP73 TRIB3 TRIM6 TRIM62 TRO TSPAN2 TTLL7 TWIST1 TXNDC2 UGT1A10 UNC93A UPK1A VAX2 VCAN VIL1 VIM VMO1 WFDC1 WFDC8 XG XKR5 XYLB ZCCHC12 ZMYND15 ZNF114 ZNF185 ZNF3 ZNF385B ZNF474 ZNF480 ZNF503 ZNF541 ZNF66 ZNF675 ZNF850
Column: 41467_2025_62593_MOESM7_ESM.xlsx-SuppFig_19-Unnamed_5

Paper: PMC12325965 (part 7 of 7)
